Paper: PMC5654769
Gene lists read by software from the paper's tables and supplementary files (Rummagene). Names were converted to human gene symbols, whatever the organism studied; row order is not kept.

Column: 41598_2017_14440_MOESM3_ESM.xlsx-Supplementary_Table_4-Unnamed_1
Caption: The association between NF1 and ACs activity has been reported in animal model studies1**4**  Supplementary Table 4
Genes (67): AMH ANAPC1 ANKRD11 ANXA2 AQP6 ASTN2 ATP6V0A4 AVP BORCS8 CAPZA2 CAV3 CBARP CDHR3 CDK11A CDX1 CEACAM1 CEBPZOS CHTF8 CIMAP3 CKLF CRABP1 CST1 EHBP1 FAM133B FN1 FOXB1 GOLGA8R H3C12 HERC2 HHIPL2 ITGAM KLF14 LFNG LMOD1 MEX3D MON1B MYMK N4BP3 NLRC3 NRG4 OR4D10 OR51I2 PABPC3 PAPOLA PIAS4 PTX3 RAVER1 RNF113B RNF225 RNF32 RPL31 S100A5 SCARF2 SET SIM1 SNRPC SP8 SPATA13 STON2 TAC1 TACR2 TAT TMEM100 TNXB UNCX ZNF329 ZNF90

Column: 41598_2017_14440_MOESM2_ESM.xlsx-Supplementary_Table_3-Unnamed_1
Caption: abnormal gene expression in NF1-iN cells, we conducted an unbiased microarray analysis using SurePrint G**3**  Supplementary Table 3
Genes (99): ADARB2 AFF1 ANKRD11 ANKRD12 ANKRD30BL ANXA2 ATP5MGL ATRX AXIN2 BOD1L1 CCDC73 CD86 CDH23 CDK11A CEP350 CHI3L2 CHTF8 CKLF CNKSR1 COG4 COL8A1 FAM133B FCN3 FGF1 FOXB1 FRG2C FUT7 GABRG2 GPR150 H3C12 HAND1 HAPLN2 HMGA1 HNRNPA3 HOXC11 HS1BP3 HSH2D ILDR1 KCNA2 KCTD13 KISS1 LFNG LRRC32 LRRD1 MAP3K4 MED23 MEX3D MIA3 MOB3B MPO NEURL1 NPB NRG4 NT5E OGDHL OR4D10 OTX1 PABPC3 PGAM4 PITPNC1 PLAAT5 POR PRG3 PRR15 PSPH PTCD3 PTER PTPN11 RABEPK RAVER1 RCC1 RNF112 RNF113B RNF222 RPL31 S100A5 SAMD3 SAXO1 SEPTIN7 SET SIGLEC6 SIKE1 SIRPB1 SMAGP SPRED2 ST14 STAG2 SULT4A1 SUSD5 TBX21 TDRD9 TENM1 TFPI TRANK1 TRIM16 UNCX WTAP ZNF675 ZNF90
